Paper: PMC2684708
Gene lists read by software from the paper's tables and supplementary files (Rummagene). Names were converted to human gene symbols, whatever the organism studied; row order is not kept.

Column: TONEUJ-3-27.nxml--Gene
Caption: **2**  Genes in which Determining Mutations and Susceptibility Polymorphisms (Associated to a Higher or Lower Risk) Related to AD have been FoundPSEN2PSEN1APPAPOECHRNB2GAB2CH25HSORL1CALHM1CST3ACEPGBD1MAPT/STH
Genes (12): ACE, APOE, APP, CALHM1, CH25H, CHRNB2, CST3, GAB2, PGBD1, PSEN1, PSEN2, SORL1
